Source: Rummagene, which extracts columns of genes from supplementary tables. Genes are given as human symbols even where the study used another organism, and not in the table's order.

Genes (6): YY1, LAMA1, NLK, PARP1, GATA6, SMARCC2
Column: main.nxml-Table_1-Protein

Paper: PMC12167490
